Paper: PMC12412762
Source: Rummagene, which extracts columns of genes from supplementary tables. Genes are given as human symbols even where the study used another organism, and not in the table's order.

Column: ijgm-18-5013.nxml-Table_2-SIRT_Type
Genes (7): SIRT6, SIRT3, SIRT4, SIRT7, SIRT1, SIRT2, SIRT5
